Gene lists read by software from the paper's tables and supplementary files (Rummagene). Names were converted to human gene symbols, whatever the organism studied; row order is not kept.

Genes (6): C2, C5, C7, C6, C4A, C3
Column: 12063_2021_Article_178.nxml--Attributes
Caption: obtained through the execution of the OPA-F on the data are shown in Tables **16**  The fuzzy weights of the seven attributes – Gresilient Supplier SelectionC1C2C3C4C5C6C7

Paper: PMC7960884
